Paper: PMC8516413
Source: Rummagene, which extracts columns of genes from supplementary tables. Genes are given as human symbols even where the study used another organism, and not in the table's order.

Column: elife-70885-supp1.xlsx-Sheet1-Unnamed_0
Caption: Data of Inhibitor screen for ZNRF3 4Y kinases.Table of inhibitor screen results. The table includes the name of inhibitors, relative pTyr-ZNRF3 from two screens, average, and p-value
Genes (13): AXL EGFR EPHB3 ERBB2 FLT3 KDR MET PDGFRB PTK2 PTK6 SYK TEK TNK2
